Paper: PMC11776469
Source: Rummagene, which extracts columns of genes from supplementary tables. Genes are given as human symbols even where the study used another organism, and not in the table's order.

Column: KEPI_A_2456418_SM0931.docx-0-Gene
Genes (5): CHPF HM13 SERPINH1 SLC29A3 METTL3
